Paper: PMC9923495
Gene lists read by software from the paper's tables and supplementary files (Rummagene). Names were converted to human gene symbols, whatever the organism studied; row order is not kept.

Column: EVA-16-338-s001.xlsx-Table_S1_SignifDE_and_BlastHit-Unnamed_13
Caption: upregulated in the breeding‐coloured males compared with the other morph males (Figure 2, Table **S1,S2**)  Tables S1,S2  Click here for additional data file
Genes (68): ABHD4, APLP1, ATP5PF, ATP6V0C, BTN3A3, C1QL4, CACNB3, CDCA8, CLDN3, CLEC20A, COL4A2, CRP, CST3, CTH, CYP11B1, CYP17A1, DDR2, DEGS1, DNAJB9, DNASE1, DNMT1, E2F3, EEF1G, EFEMP2, EPPK1, GLUL, HDLBP, HIP1, HPRT1, IMPA1, IQGAP2, IVNS1ABP, KHDRBS1, KLHL10, MANSC1, MAP2K4, MAP3K12, MFGE8, MFSD11, MSI2, MUC5AC, NFIB, NPDC1, NRDC, OGN, PLPP1, PRELP, RETSAT, RLN3, RPL31, RPL36, RPS8, RTN4R, SAMD3, SEC62, SERINC5, SLC38A3, SPINK1, SRSF11, STAR, SULT1C3, TMEM170A, TNFSF10, TPM4, TTC9B, URI1, USP8, WFDC2
